Paper: PMC9247658
Source: Rummagene, which extracts columns of genes from supplementary tables. Genes are given as human symbols even where the study used another organism, and not in the table's order.

Column: ol-24-02-13392.nxml--Antibody
Caption: The immunohistochemical findings are summarized in **Table I**  Immunohistochemical findings of various carcinoma componentsPan-CKEMAERPRVIMCK7CK5/6P16CEAP53WT-1UP-IIISF-1P63PAX2PAX8CK20SATB2CDX2SALL4MDM2C-mycCyclinD1EGFRKi67, %
Genes (13): WT1, KRT7, PAX2, PAX8, SATB2, MDM2, EGFR, SALL4, TP53, VIM, CDKN2A, CDX2, NR5A1
